Paper: PMC13551824
Gene lists read by software from the paper's tables and supplementary files (Rummagene). Names were converted to human gene symbols, whatever the organism studied; row order is not kept.

Column: 12967_2026_8707_MOESM1_ESM.docx-4-Gene
Genes (11): ABCD2 ANGPT2 F2R FN1 HIF1A IL15 IL2RB IL6 LAG3 PRF1 TBX21
